Paper: PMC11832185
Source: Rummagene, which extracts columns of genes from supplementary tables. Genes are given as human symbols even where the study used another organism, and not in the table's order.

Column: joces-138-263526-s1.pdf-0-Unnamed_0
Genes (48): CSNK2A1, NKD2, MECOM, ATF2, SFRP4, MAP2K7, CHD8, MAP3K11, TCF7, MAP3K5, DVL3, IGF1R, SFRP2, TCF7L1, GPC4, GSK3B, CCND1, FZD8, BTRC, CXXC4, SIAH1, MAPK8IP3, TAOK1, MAP2K4, WNT10A, ZNRF3, RSPO2, CRK, FZD1, WNT3, DKK2, PRICKLE2, ROR1, RYK, CSNK1A1L, TAOK3, RAC3, CTNND2, WNT7B, DUSP3, WNT10B, GADD45A, PORCN, HRAS, APC, PRICKLE1, WNT5A, WNT6

Column: joces-138-263526-s1.pdf-0-RHOA
Genes (49): DAAM1, CSNK1E, DKK1, WNT2B, TAOK2, AXIN2, AXIN1, FBXW11, LEF1, EGFR, GADD45B, VANGL1, LRP5, WNT8A, WNT9B, TRAF2, WNT4, FZD6, TRAF6, CTNNBIP1, FZD3, JUN, RASGRP1, WNT9A, LRP6, FZD5, SENP2, SFRP5, RNF43, DVL1, GADD45G, FZD4, DAAM2, APC2, LGR6, CTNNB1, NKD1, MAPK8IP2, RSPO3, CSNK2A2, NLK, TCF7L2, MAP4K2, WNT2, WNT7A, NOTUM, FLT4, WIF1, INVS

Column: joces-138-263526-s1.pdf-0-LGR4
Genes (15): WNT5B, CBY1, ROR2, DUSP16, STK3, MAPK8IP1, RSPO4, DUSP10, FRAT1, FZD7, DVL2, FZD9, DKK3, FRAT2, WNT3A
